Paper: PMC9832827 (part 1 of 2)
Gene lists read by software from the paper's tables and supplementary files (Rummagene). Names were converted to human gene symbols, whatever the organism studied; row order is not kept.

Column: EMMM-15-e16359-s005.xls-Dataset_EV9-CSF_cis-pQTLs_with_previous_eQTL_evidence_GTEx_database; EMMM-15-e16359-s014.xls-Table_EV10-CSF_cis-pQTLs_with_previous_eQTL_evidence_GTEx_database
Caption: was concordant for 5 and discordant for 2 pQTLs (Appendix Fig S4 and Dataset **EV9**)  Dataset EV9  Click here for additional data file
Genes (41): CD33, CD38, SIRPA, ULBP2, CTSS, RSPO1, CTSF, CTSZ, CHIT1, ADA, CCL20, LGALS8, DKK4, LAIR2, RBKS, NAAA, IL2RA, NPPB, TNFRSF14, ADAM15, CHI3L1, GDNF, CCL24, CD274, FCAR, EPCAM, IL18R1, SFTPD, CD300LF, CD6, CPM, CDH15, SNCG, LTBR, GPNMB, IL33R, RARRES2, TMPRSS5, CRIPTO, LAYN, TGFA

Column: EMMM-15-e16359-s005.xls-Dataset_EV9-Unnamed_8; EMMM-15-e16359-s014.xls-Table_EV10-Unnamed_8
Caption: was concordant for 5 and discordant for 2 pQTLs (Appendix Fig S4 and Dataset **EV9**)  Dataset EV9  Click here for additional data file
Genes (33): IL33R, ZNF276, IL2RA, GPNMB, CHIT1, LAIR2, CTSF, SIRPA, POLB, ADA, CRIPTO, CIART, TGFA, FCAR, HEATR1, NPPB, LTBR, FYCO1, EPCAM, CD300LF, IFT172, CHI3L1, DIXDC1, CD6, CDH15, SEMA6C, ADIRF, CD274, RSPO1, CTSZ, TMPRSS5, LAYN, GDNF

Column: EMMM-15-e16359-s005.xls-Dataset_EV9-Unnamed_36; EMMM-15-e16359-s014.xls-Table_EV10-Unnamed_36
Caption: was concordant for 5 and discordant for 2 pQTLs (Appendix Fig S4 and Dataset **EV9**)  Dataset EV9  Click here for additional data file
Genes (44): CD6, POR, TGFA, LRRC61, FCAR, MMEL1, CD300LF, GPNMB, CPM, CD38, CCL20, IL18R1, ADA, CD33, LAYN, IKBKB, TMPRSS5, CHI3L1, LAIR2, DRC4, CDT1, ULBP1, SNCG, ALS2CL, SFTPD, CFAP68, ART3, BBS1, HEATR1, SIRPA, IL2RA, MTHFR, GDNF, CD274, CHIT1, SEMA6C, RPRD2, ADAM15, CTSZ, EPCAM, LRRC2, DNALI1, LTBR, ATRAID

Column: EMMM-15-e16359-s008.xls-Dataset_EV7-Unnamed_1; EMMM-15-e16359-s014.xls-Table_EV8-Unnamed_1
Caption: effect with respect to the risk allele between the studies (see Fig EV4; Dataset **EV7**)  Dataset EV7  Click here for additional data file
Genes (25): CTSF, IL6, CHIT1, GPNMB, CCL2, CHI3L1, MMP2, IL33R, CD274, LGALS3, FAS, SIGLEC9, IL6R, NAAA, FRZB, PSME1, FGF19, SELE, CTSS, CD33, IL16, RARRES2, LGALS8, NPPB, IL18R1

Column: EMMM-15-e16359-s008.xls-Dataset_EV7-Unnamed_16; EMMM-15-e16359-s014.xls-Table_EV8-Unnamed_16
Caption: effect with respect to the risk allele between the studies (see Fig EV4; Dataset **EV7**)  Dataset EV7  Click here for additional data file
Genes (24): RARRES2, CTSF, FAS, GPNMB, IL18R1, TNFSF13B, SELE, IL16, CD33, LGALS3, CCL2, CD274, FRZB, FGF19, GRN, SIGLEC9, NAAA, MMP2, NPPB, IL6R, LGALS8, IL33R, CHI3L1, CTSS

Column: EMMM-15-e16359-s017.xls-Dataset_EV2-Protein; EMMM-15-e16359-s014.xls-Table_EV3-Summary_of_CSF_and_plasma_pQTL_findings
Caption: and N = 56 trans‐pQTLs, among 153 proteins. These main results are in Dataset **EV2**  Dataset EV2  Click here for additional data file
Genes (283): RGMB, SCARA5, TNFRSF14, PLAT, TNFRSF13C, LAYN, MMP3, TNFSF14, EPHB4, IL18BP, F11R, IL2RA, SIRPA, CD40, CPA2, CCL25, ARTN, EIF4EBP1, PAEP, MMP2, NRP2, PVR, NTRK2, GBP2, SIRT2, PGLYRP1, WFIKKN1, CASP8, LTBP3, LAT, VWC2, FLT3LG, MPO, DRAXIN, DSG3, CCL8, DDR1, NRCAM, IL6R, KIR2DL3, AZU1, SMOC1, EGFR, IL32, CD93, FGF23, CD274, LAIR2, KIRREL2, TNR, EPCAM, IL1R2, CD38, OSM, CARHSP1, ADAM23, TNFRSF1B, SELP, VEGFA, CD300C, PSME1, TNFRSF1A, STAMBP, ADGRB3, DEFB4A, ASAH2, CD302, TFF3, IL1A, GRN, CHGA, IL3RA, IL6, CPA1, ACVRL1, IGFBP2, TNFSF10, DPEP2, CDH15, IL1R1, CCL16, DLK1, CSF1, BACE1, ACP5, NTRK3, CXCL1, CXCL11, KYNU, CD200, IL5RA, MSR1, KLK6, CD6, PRTG, CD63, PPP3R1, IL12A, EDA2R, MMP9, ISLR2, NBL1, CCL3, TNFSF13B, TFRC, APOE, SFTPD, LGALS3, S100A12, IL33, FLRT2, CTSZ, NAAA, ITGB2, CXCL6, KITLG, ANPEP, CTSC, GPNMB, CCL27, PLAU, PI3, CCL20, CLEC1B, TPPP3, PLXNB1, PFDN2, AOC1, TNFRSF10C, FCAR, UNC5C, ADAM15, CRTAM, THY1, ECE1, FGF21, PRTN3, LRPAP1, BCAN, ADA, GAP43, GDF15, ULBP2, RETN, LTA, IGFBP1, TFPI, AXL, VSTM1, CXCL5, PRTFDC1, IGFBP7, ADAM22, RBKS, NOTCH3, CNTN5, CCL15, IFI30, MANF, FGF19, PECAM1, TIMP4, LTBR, LGALS8, FAS, SERPINE1, ALCAM, EFNA4, SIGLEC1, SMOC2, CD300LF, PCSK9, RGMA, TNFRSF12A, FGF5, EPHB6, BLMH, CD244, CRIPTO, CDCP1, NPPB, SCGB3A2, MATN3, EPHA10, CLEC10A, CCL23, TMPRSS5, TNFRSF11B, PSG1, CST5, ROBO2, CCL4, CTSS, GFRA3, GM2A, PLAUR, MEPE, CCL24, EIF4B, PDGFRA, MMP10, IL10RB, GFRA1, ANXA10, SELE, LGALS4, TNFSF11, PON3, CDH3, SCARB2, RSPO1, CD33, SNCG, PTS, NXPH1, TGFA, JAM2, CDH6, CXCL10, CD200R1, SCARF2, LEPR, FUT8, CCL2, TNFRSF21, CCL19, CHIT1, PLXNB3, CNTN1, CHI3L1, IL18, CXCL16, MMP1, IL18R1, MME, DKK4, FHIT, IL33R, CTSD, CX3CL1, ICAM2, GSTP1, CSTB, LXN, LIFR, GDNF, CDH17, KIFBP, AP2B1, IL12B, HGF, GGT5, CPB1, CPM, MDGA1, HSPG2, SPON1, IL15RA, NGF, RARRES2, CLSTN1, KLB, TNFSF12, LDLR, IL17RA, CDH5, ILKAP, CTSF, IL17A, FKBP7, GPC5, FCRL2, IL4, SMPD1, SULT1A1, MSTN, CD163, DPEP1, FKBP5, FRZB, SPP1, CADM3, SIGLEC9

Column: EMMM-15-e16359-s017.xls-Dataset_EV2-Study_Gene; EMMM-15-e16359-s014.xls-Table_EV3-Unnamed_1
Caption: and N = 56 trans‐pQTLs, among 153 proteins. These main results are in Dataset **EV2**  Dataset EV2  Click here for additional data file
Genes (293): STAMBP, CX3CL1, TNFSF11, CD40, LTBP3, TNFRSF12A, IL6R, TPPP3, F11R, TMPRSS5, AP2B1, PAEP, ITGB2, LGALS3, PLAUR, CCL19, WFIKKN1, CXCL6, GAP43, NOTCH3, PRTFDC1, FGF23, ANPEP, PTS, TNFRSF1A, SIGLEC1, BCAN, IL18R1, SCARF2, CDH17, EFNA4, TREM2, RSPO1, DPEP1, DDR1, ARTN, HGF, NTRK3, ECE1, CPA2, EPHB6, IL3RA, KITLG, LIFR, SCARB2, CCL27, GDNF, TNFSF13B, IL4, DLK1, CDH6, NPPB, TNR, IL18BP, PECAM1, CD302, RARRES2, GPNMB, CD163, LTA, ALCAM, EIF4B, SULT1A1, EDA2R, PSME1, LGALS8, GFRA3, CARHSP1, FHIT, PLXNB3, ACP5, CCL25, CCL15, ROBO2, ULBP2, IL32, AZU1, IL15RA, TIMP4, ADAM23, BLMH, MSR1, IL5RA, DSG3, GGT5, VSTM1, FKBP7, TNFSF12, APP, TFF3, FGF19, CLEC10A, MATN3, CPA1, SNCG, GBP2, GFRA1, MMP3, FLT3LG, CTSZ, VCAM1, CD93, UBC, IL17A, SIGLEC9, CDH15, IL10RB, FGF5, IL1A, CTSF, CLEC1B, CDCP1, PRTN3, LXN, NGF, CD63, MANF, LRPAP1, MMP10, CXCL11, TFPI, THY1, NTRK2, CASP8, IL12A, MMP9, TNFRSF13C, CRIPTO, FKBP5, IL17RA, CST5, IL16, PON3, CTSD, CCL24, CD6, CD33, FGF21, VWC2, IGFBP2, SIRT2, CPB1, MMP1, EPHB4, CCL2, CTSS, ISLR2, FUT8, MDGA1, LTBR, CNTN1, TNFSF10, EPHA10, KIFBP, ADGRB3, RGMA, TNFSF14, NXPH1, CHI3L1, SERPINE1, APOE, ILKAP, IL1R2, LEPR, SELP, ADAM22, FCRL2, SMOC2, SMOC1, TNFRSF11B, KYNU, CNTN5, EPCAM, EIF4EBP1, PLAT, DRAXIN, OSM, CCL16, PLXNB1, SPON1, LAYN, CD38, TPD52L3, LGALS4, FLRT2, CD200, CRTAM, PIGF, CD244, CSF1, CDH3, IGFBP1, IL6, PVR, MMP2, NBL1, LAT, CHGA, JAM2, CXCL16, PLAU, PI3, SFTPD, MSTN, GM2A, MPO, CLSTN1, KLK6, CCL20, NRP2, CXCL1, MME, KLB, IL1R1, IL33R, ADA, TFRC, GPC5, NAAA, CD300C, CCL4, PGLYRP1, MAPT, CD300LF, LAIR2, GDF15, SAA1, UNC5C, IFI30, GSTP1, DPEP2, RGMB, BACE1, RBKS, ADAM15, EGFR, AXL, TNFRSF10C, TNFRSF14, TNFRSF1B, DEFB4A, NRCAM, RETN, VEGFA, CTSC, SIRPA, CSTB, S100A12, IL2RA, SMPD1, CDH5, PCSK9, TNFRSF21, CD274, NPTX1, HSPG2, TGFA, SELE, PFDN2, ICAM2, AOC1, CXCL10, ACVRL1, FAS, CCL3, ANXA10, LDLR, DKK4, SCGB3A2, PSG1, CADM3, KIR2DL3, CD200R1, PRTG, IL12B, CCL8, FRZB, CXCL5, PPP3R1, MEPE, ASAH2, GRN, CCL23, CPM, IL18, SCARA5, IL33, FCAR, PDGFRA, KIRREL2, CHIT1, SPP1, IGFBP7

Column: EMMM-15-e16359-s017.xls-Dataset_EV2-Best_Gussed_Gene; EMMM-15-e16359-s014.xls-Table_EV3-Unnamed_12
Caption: and N = 56 trans‐pQTLs, among 153 proteins. These main results are in Dataset **EV2**  Dataset EV2  Click here for additional data file
Genes (355): HLA-E, SMOC2, C2, CD300LF, STAB1, TBC1D3F, DRAXIN, SCARB2, EHBP1L1, YWHAG, CCDC12, OBP2B, POLB, ASGR1, MGAM2, IL6R, ASGR2, SLC20A2, RSL24D1, DHX30, SIRPA, AK5, SETDB1, IL1R1, CIART, IL10RB, EXOC3L4, GM2A, CX3CL1, FUT2, CCR9, MMP3, NRROS, CCR3, RSPO1, SELP, SYT7, TRIO, CHPT1, CD6, SHROOM3, CTSZ, TFF3, UGGT1, CPA2, QARS1, FLRT2, ABO, GGT5, KLKB1, SLC26A5, NPR2, ITIH4, GNPTAB, LRRK2, WFDC12, TOMM7, CTSC, MGAT5, FETUB, IL33R, KLHL3, CCL8, C12orf75, CD300C, IL2RA, MED30, CNTN5, FRZB, CDH3, KIRREL3, FXYD7, GRM5, CPPED1, MMP1, MGA, XRN1, CLDN6, TGFA, FCAR, CUX1, PRTN3, HORMAD1, ACKR2, LGALS3, CTSF, FLT3, CRYZL1, DPEP1, PDGFRA, ADAM15, PLS1, ZNF543, PVR, SCAP, GON4L, DNAH11, CFAP77, PGAP6, MEPE, PCSK9, MS4A6A, SFTPD, KIR2DL1, NAAA, TRNT1, CHGA, PPM1E, SYN2, TCF7L1, GPC5, HLA-C, GPNMB, CXCL10, TAB2, LY6G6F-LY6G6D, TMPRSS5, ZNF276, COPZ1, MAGI1, PSCA, SULT1A2, TTC34, BACE2, TMEM209, SLC4A3, MSR1, KTN1, BAZ2B, DNAH1, MYL10, CD200, BLMH, IGFBP7, RBKS, FBXO44, PMM2, PRXL2A, DSG3, PRKCE, PCNX1, GNL1, FAT3, USB1, STIMATE, RSPO3, CXCL6, CD33, MMP2, EPHB6, HSPG2, TFRC, ANKRD11, HLA-B, AK8, MAL2, FGF5, ADA, UNC5D, PRRC2A, SERPINE1, FYCO1, FOCAD, SENP5, PLPPR5, RAB40C, MUC21, RBFOX1, RCAN2, TTC7A, DYNC2LI1, CD274, LARS2, IL18, TNFSF12-TNFSF13, DYNC2H1, CDCP1, RARRES2, SMPD1, LTBP3, CHI3L1, SLC30A2, CHRNB3, ALB, ARHGAP8, LTF, SERPINA1, PF4, LAYN, FLOT1, CHIT1, ACSF3, P2RY2, PON2, EGFL8, ABCA8, PRKG2, ETV1, SPHKAP, ZBTB12, DPYSL5, MAP4, FBXW10B, VSTM1, GDPD1, CCL25, LTBR, DBF4, RABEP2, THY1, PPARG, LMBRD1, TCN2, CNTNAP4, PFKFB4, PLAUR, FAS, GULP1, PLAT, FUT8, FGF19, SSC4D, IL17RA, S100A9, MDGA1, BNC1, NCKAP1L, FCRL1, GDNF, IL16, CELSR2, TTC24, MMP7, CCL16, SPON1, SLC9C1, GRN, CLEC10A, CDH6, CCHCR1, SLC5A6, CDH15, NELFE, TNFSF14, NPPB, PSG8, LAIR2, PRTFDC1, SEMA6C, NPIPB6, LPP, PLA2G15, ANPEP, PRKAR2A, LY75-CD302, LAPTM4A, EPCAM, PRTG, LZTFL1, TFPI, VIPR1, CDC25C, IRF2BPL, TAP1, RASGRP3, CADM3, HEATR1, KAT6A, EPHA10, AZU1, SLC39A11, WHR1, ADCY8, SMOC1, AOC1, EFL1, NUP155, ADGRB3, ATF6B, IFI30, MMP10, GALT, RGMA, GPANK1, UNC5C, ACP5, PMM1, CD244, IL15RA, KCNV2, ADIRF, PGPEP1, IFT172, CCL15, ZSWIM2, DIXDC1, CD200R1, RETN, NRCAM, MAMSTR, CST5, HAAO, NCK2, COL19A1, IL18R1, BCO2, RNF43, IL1R2, SIGLEC9, INO80D, LEPR, SPICE1, CD38, RIT1, KYNU, ZW10, ASAH2, CXCL1, LRRC25, RUNDC3B, TNR, ART3, SCARA5, MEMO1, DUS2, LTA, SHISA9, ADAM23, CTSD, DLK1, ASH1L, CTNNA2, VWC2, APOE, PPIL4, ILF2, LNPK, PIGQ, TNFRSF13C, PPP1R10, CRTAM, SIGLEC1, BABAM2, CTRB2, LRP1B, ACVRL1, FGF21, CCR2, KCND3, RPL9, TLN2, IGFL4, CD40, RHOH, CRIPTO

Column: EMMM-15-e16359-s017.xls-Dataset_EV2-Lowest_FDR_Gene_Chromatin_Based; EMMM-15-e16359-s014.xls-Table_EV3-Unnamed_47
Caption: and N = 56 trans‐pQTLs, among 153 proteins. These main results are in Dataset **EV2**  Dataset EV2  Click here for additional data file
Genes (347): ATP5F1E, SH3GL3, BCL6B, FUT8, KCNG3, PCDH17, RAB38, KLHL7, OR13J1, TAB2, CTLA4, IL36R, TAS2R39, LARS2, PAK2, RBM17, SUMO4, SHISA9, CASKIN1, RAVER2, COL19A1, TBC1D3B, TIMM44, DNAAF4, TTC27, IGFL3, FOSL2, HSPB2, ADRA1B, MAGI2, THBS3, NDUFS1, PLEKHH2, TRA2A, IGFBP7, SLC1A3, PAQR3, SOX7, DPYSL5, TTC12, CCK, LIPE, MVD, MEX3B, CCL18, UNC13C, MEMO1, FAM47E-STBD1, USP19, KCNN1, ERCC3, EGFLAM, SYNPR, EYS, ZNF175, DNAJC6, ADAMTS9, DRD2, CXCL9, SMIM14, LRRK2, RGS6, ELP6, CEP41, MSH2, PMPCB, ABCA8, ZSWIM2, FCN1, SP8, IL18, CMTR1, JHY, SLC18A1, LZTFL1, ZNF804A, MED30, GMNC, TMIE, BTBD10, AQP10, CEP19, ERCC4, SERPINA12, SFTPA1, FAT3, CCR5, MMP13, PSAP, KHK, BIRC2, NAT2, CNTN6, VWC2, DEF8, FADD, PPIF, IMPDH2, ZNF439, CST2, ZDHHC19, CCR9, CUX1, MYO16, TARS2, AHSG, ID4, CLDND1, PRTG, CCL16, MYL3, PIGK, OTULIN, AP3M2, RBKS, WIPI1, ZBTB4, IL1R1, CD38, CDC25A, NUAK1, CXCL8, IGSF23, GTSF1, NCOA3, FGF22, TLN2, TMTC2, NECTIN3, WDHD1, EXT1, MCTP2, KIRREL3, GPC5, EXOSC10, ARHGAP42, KIFC3, ZNF593, SGMS1, STIMATE-MUSTN1, SACM1L, TBX3, EGFR, ADISSP, VCF1, PLAUR, DSC2, PLXNB1, MASP2, KRTAP12-1, LAIR2, HS1BP3, ZC3H12D, METTL22, INSL6, ZDHHC2, RAB37, BOC, DHX40, RUSC1, RUNDC3B, KIF25, CHRNA9, TOM1L1, GYS1, TMEM158, KCNMB3, IQCF3, MEP1A, STPG4, SLFN12L, DSEL, CCL22, IRF2BPL, XCR1, CCL5, CADM3, OTUD4, MTCH1, TGFA, LTF, TUBB4A, SGF29, SLC25A47, STAB2, HNRNPU, AGTR1, PDGFD, GRIK4, FCRL4, GLUD1, UTS2B, TGOLN2, CCDC121, NSRP1, HIP1, NUP50, PPP2R1B, LNX1, CLEC5A, CDK11A, TIMP4, ACTR3C, XPO6, SERPINA4, LYPD3, CACNG7, SLC25A18, CXCL11, HPX, CYP27A1, UBIAD1, SELL, RPRM, ITIH3, CALCRL, YWHAG, IFNAR1, REG3G, SYT7, ADAM22, USP24, SCARA5, PAPPA2, SLITRK5, S100A9, CSMD3, ATP13A4, CDH6, KCNU1, LAMB4, MED6, DMP1, HBZ, ENSA, CLEC10A, COL3A1, APOC4, UCN2, EVX1, KIF22, PLPPR5, TMEM247, ZNF547, TIPE2, ATG16L2, IFI30, LGALS8, ATR, TLE1, MRPL28, WDR35, ANKRD11, RSPO3, RNF43, HINFP, DNER, MAP3K11, GNL2, ATG3, ELMO2, ASCC3, LENEP, C1orf162, LPCAT2, XIRP2, KIF9, WFIKKN1, ANKRD9, PKIG, MAPKBP1, BTLA, MUC5AC, VLDLR, LRP1B, PGPEP1, DCTN3, FANCA, KIR2DL3, CHRNA6, REPIN1, TEX14, PTPRB, SPP1, CH25H, TANGO6, C5orf46, PNOC, MKRN2, CFAP299, SCYL1, IRGQ, STAB1, UNC5C, KLF14, MTIF3, CCL1, CCR1, FOCAD, CDH2, RNF166, CBX5, PON2, KLHL22, CA14, NRN1L, NCAM1, BACE2, ZSWIM7, PRDM15, NR4A2, PFDN2, SKAP2, SORT1, SLC12A4, ASGR2, TPI1, WDR75, VEGFA, ASAP1, SPIC, NME6, SCGN, DDX31, TNFRSF1A, ECRG4, PPFIA4, ARHGAP21, SLURP1, AP3S2, FRZB, CHRNB3, MGAT5, H2AC19, ETV1, KYNU, TRHDE, PRXL2A, JTB, SNU13, TPRG1, NAXE, CXCL2, TAPT1, KLHL3, TMEM260, CDC42EP5

Column: EMMM-15-e16359-s017.xls-Dataset_EV2-Best_Gussed_Gene_Distance_based; EMMM-15-e16359-s014.xls-Table_EV3-Unnamed_51
Caption: and N = 56 trans‐pQTLs, among 153 proteins. These main results are in Dataset **EV2**  Dataset EV2  Click here for additional data file
Genes (356): FGF5, SCARB2, MMP2, SCAP, YWHAG, AOC1, EHBP1L1, PLAT, DYNC2LI1, ABCA8, PGPEP1, FBXW10B, CCDC12, CRYZL1, KTN1, CTSZ, BCO2, CD33, CRIPTO, CCL16, TCF7L1, AK8, GALT, RARRES2, MYL10, SIGLEC1, CXCL10, LTBR, PCNX1, FCAR, IL10RB, CHGA, PLAUR, MS4A6A, MAL2, ASGR1, ATF6B, CDH6, PPP1R10, GNL1, C2, CCHCR1, RPL9, ACP5, BACE2, NELFE, LTBP3, LARS2, CNTN5, STIMATE, VWC2, DSG3, NPPB, CHPT1, LNPK, CCR3, IL1R2, DRAXIN, PRTG, CD200R1, ANKRD11, RSPO1, NPIPB6, PDGFRA, SYN2, CCL8, NRROS, SULT1A2, MSR1, KIR2DL1, BLMH, USB1, LTF, CCR9, ITIH4, SLC20A2, ACKR2, UNC5D, PFKFB4, BABAM2, GPANK1, PF4, CADM3, COPZ1, PRTFDC1, LAPTM4A, NAAA, ILF2, KLHL3, MAMSTR, LRRC25, HLA-E, EGFL8, SLC39A11, DNAH1, ADIRF, FLRT2, POLB, WFDC12, OBP2B, CFAP77, CD300LF, SMPD1, DLK1, FLOT1, MGAT5, OSTN, HLA-B, UNC5C, CHI3L1, RSPO3, LRP1B, LEPR, CCL25, PSCA, FETUB, TRNT1, CDCP1, RBFOX1, GDNF, TCN2, ADAM23, ANPEP, NPR2, TFPI, RGMA, SMOC2, ART3, LPP, INO80D, FAS, MMP1, IGFBP7, PSG8, TNR, WHR1, SLC9C1, TTC24, SPICE1, LMBRD1, FRZB, SLC30A2, RIT1, KLKB1, PRTN3, SIRPA, SMOC1, GDPD1, PON2, MED30, CTSF, LAIR2, NCKAP1L, HORMAD1, CD274, NCK2, MMP3, MAGI1, DNAH11, ACSF3, CLDN6, FUT8, PRXL2A, DYNC2H1, IL6R, STAB1, RASGRP3, PPIL4, PLA2G15, GRN, CTNNA2, ACVRL1, DUS2, SIGLEC9, TMPRSS5, BAZ2B, ADCY8, MMP7, QARS1, TLN2, KCNV2, VSTM1, NUP155, SERPINA1, CD40, PMM2, FYCO1, SFTPD, IGFL4, CTSC, TAB2, SETDB1, CD300C, RUNDC3B, IL18R1, LY75-CD302, CD244, RBKS, CST5, ABO, RHOH, SSC4D, BNC1, TMEM209, DIXDC1, RSL24D1, ARHGAP8, CELSR2, CHIT1, AZU1, FBXO44, THY1, TNFSF14, PCSK9, CRTAM, TAP1, ASH1L, RETN, PGAP6, LGALS3, KAT6A, CDC25C, GON4L, EPHA10, GPC5, MGAM2, LTA, ZBTB12, IL2RA, DPEP1, ADAM15, PRKAR2A, TFRC, ZSWIM2, DBF4, FGF21, IL17RA, FUT2, FCRL1, CD6, CCR2, MEMO1, PIGQ, LY6G6F-LY6G6D, PLS1, XRN1, CIART, HAAO, IRF2BPL, C12orf75, HLA-C, HEATR1, CDH15, RNF43, SLC5A6, MEPE, IL18, GM2A, EPCAM, IL16, ZNF543, CXCL1, FLT3, PRKCE, UGGT1, CPPED1, CCL15, ALB, GRM5, MAP4, PMM1, COL19A1, ADA, PLPPR5, CUX1, SYT7, GULP1, DPYSL5, CHRNB3, PRRC2A, SLC26A5, EPHB6, SPHKAP, MMP10, RAB40C, TOMM7, KYNU, GPNMB, IL33R, MDGA1, TGFA, PRKG2, LRRK2, PPARG, MUC21, VIPR1, EXOC3L4, CTRB2, TFF3, PPM1E, LAYN, HSPG2, TBC1D3F, ADGRB3, ZW10, GGT5, CPA2, TTC34, SLC4A3, FOCAD, KCND3, SELP, CX3CL1, CDH3, S100A9, FAT3, DHX30, IL15RA, FGF19, GNPTAB, MGA, TNFSF12-TNFSF13, NRCAM, TRIO, ETV1, SHISA9, SHROOM3, FXYD7, ZNF276, SENP5, CD200, RCAN2, P2RY2, AK5, CD38, SERPINE1, LZTFL1, PVR, SEMA6C, TNFRSF13C, KIRREL3, TTC7A, CTSD, SCARA5, ASGR2, CLEC10A, CXCL6, IFT172, ASAH2, IFI30, SPON1, CNTNAP4, APOE, EFL1, RABEP2, IL1R1
